Source: Rummagene, which extracts columns of genes from supplementary tables. Genes are given as human symbols even where the study used another organism, and not in the table's order.

Genes (585): AAMP ABCA7 ABHD2 ABHD4 ABTB1 ADA2 ADAM8 ADGRE2 ADGRE5 ADM AGER AHNAK AHSA1 ALKBH5 ALYREF AMPD2 ANKRD40 ANP32B ANP32E ANPEP ANXA11 ANXA5 AP1S2 AP5B1 API5 APOBEC3A APOBEC3C ARF6 ARHGAP25 ARHGAP9 ARL11 ARL4C ARL6IP1 ARL6IP4 ARRB2 ARSA ATF5 ATG16L2 ATG2A ATP6V0B AZIN1 B3GNT8 BANF1 BCL11B BCL3 BCL6 BEX4 BIRC3 BLOC1S4 BLOC1S6 BMI1 BRD3 BRK1 BTN2A1 C11orf58 C1RL C1orf35 C5AR1 C5AR2 C9orf78 CALR CANX CAPN2 CBR1 CBX3 CBX4 CBX5 CCDC117 CCDC124 CCNL1 CCT6A CCT7 CD46 CD74 CD79B CDC42EP2 CDK4 CDKN1C CDV3 CEACAM4 CEBPG CENPB CFLAR CHMP4A CHMP7 CHST2 CITED2 CLEC7A CNDP2 COPS6 COX4I1 CPSF6 CRTAP CSF2RB CSF3R CSNK2B CTSB CXCR1 CXCR2 CYBB CYCS CYTH4 DAZAP1 DDOST DDX18 DDX21 DDX24 DEF8 DENND3 DHFR2 DHRS13 DNAJA2 DNAJB9 DOK3 DPEP2 DRAP1 DYNC1H1 EDF1 EEF1B2 EEF1D EEF2 EGR1 EID1 EID2 EIF2S3 EIF3A EIF3B EIF3D EIF3G EIF3K EIF3M EIF4A2 EIF4B EIF5A EIF5AL1 ELOA ERCC5 ERGIC3 ERP29 ETS1 EXOSC6 EZR FAM50A FAM53C FAM8A1 FBL FCGR2A FCGR3B FEM1B FFAR2 FHL3 FKBP4 FOS FPR1 FPR2 FRAT1 FRAT2 FTSJ3 FUBP1 FZD1 FZD2 G6PD GABARAPL1 GADD45GIP1 GID8 GIMAP1 GIMAP2 GIMAP6 GIMAP7 GIMAP8 GLG1 GLUD2 GMIP GNL3 GOLGA3 GPR27 GPSM3 GSPT2 GTF2F1 H1-0 H1-10 H1-4 H2AJ H2BC21 HCAR2 HCAR3 HDAC7 HDDC3 HECTD3 HINT1 HIRIP3 HLA-DOA HLA-DPB1 HLA-DQA1 HLA-DQB1 HLA-DRA HLX HMGN1 HNRNPA1 HNRNPA2B1 HNRNPAB HNRNPD HNRNPDL HNRNPF HNRNPH1 HNRNPM HNRNPR HNRNPU HNRNPUL2 HRH2 HSH2D HSP90AA1 HSP90AB1 HSP90B1 HSPA6 HSPA9 HSPD1 HSPE1 HTATSF1 HYOU1 ICAM3 IDS IER5 IFIT2 IFIT3 IFITM1 IFITM2 IFITM3 IGF2R IGIP IGSF6 IL16 IL1B IL27RA INAFM1 IRF2BP2 IRF8 ITGA5 ITGAX ITGB1 ITM2B ITPRIP ITPRIPL2 JAK3 KARS1 KBTBD6 KCNJ2 KCTD12 KDELR1 KDM6B KHDRBS1 KIAA0930 KLF10 KLF11 KLF4 KLHL21 KMT2A KRI1 LAMP2 LARP1 LCP2 LENG1 LGALS3 LILRA2 LILRA6 LILRB3 LIN7C LITAF LIX1L LNPEP LOC728392 LPAR2 LRCH4 LRG1 LRP10 LRRC4 LRRC47 LSM14A LTB4R LY6G5B LYRM2 MAFB MAGEE1 MAGEF1 MAGEH1 MAPK13 MAPK3 MARVELD1 MAST3 MATR3 MBD6 MBOAT7 MEX3C MIEF1 MINDY1 MLEC MMP25 MNDA MOB3A MRFAP1 MRFAP1L1 MRPL11 MRPL9 MRPS26 MS4A7 MSL1 MSRB1 MXD1 MYC MYCL MYO18A MYO1F MZT2B NABP1 NACA2 NADK NAMPT NAP1L1 NARS1 NBEAL2 NBPF15 NCBP2 NCF1 NCF4 NDUFA3 NDUFB8 NDUFC2 NELFB NFAM1 NGRN NINJ1 NLRP1 NME2 NOG NOLC1 NONO NOP10 NOP53 NOTCH1 NRAS NSMCE3 NUAK2 NUCKS1 NUCLEOLIN NUMA1 NUP62 OXER1 P2RY13 PA2G4 PABPC1 PABPC3 PABPC4 PAF1 PANK3 PARP1 PBX2 PCNP PDAP1 PDCD4 PDIA4 PDLIM7 PDP1 PEA15 PEAK3 PEBP1 PFDN5 PFKL PGGHG PHB1 PHF12 PIGY PILRA PJA1 PLAC8 PLEC PLEKHG3 PLPPR2 PNMA1 POGK POLR2M POLR3D POP5 POU2F2 PPAN PPIF PPM1G PPP1CB PPP1R11 PPP1R3B PPP3R1 PQBP1 PRAF2 PRDX5 PRKD2 PRMT1 PRMT2IP PRMT6 PSMC3 PSMC5 PSMD2 PSMD7 PTAFR PTGDR2 PTGES3 PTMA PTMS PTP4A2 PURA PXN PYURF RAB11FIP1 RAN RANBP6 RAP2B RASGRP4 RASSF2 RBMX RCC2 RESF1 REST RGL2 RGS2 RIOK3 RIOX1 RNASE2 RNF113A RNF14 RNF149 RNF19B RNF26 RPL11 RPL22 RPL35 RPL37A RPL38 RPL5 RPL7 RPL7L1 RPL8 RPS18 RPS3A RPS4Y1 RPS8 RPS9 RRS1 RSL1D1 S100A11 S100A8 S100A9 SAMD1 SAMHD1 SAP25 SART1 SAT2 SBDS SCIMP SDCBP SEC14L1 SEC62 SECTM1 SELENOH SELPLG SEMA4A SERBP1 SERP1 SESN3 SET SF3A2 SFPQ SFT2D2 SHKBP1 SIRPA SIRPB1 SIRPB2 SLC11A1 SLC25A44 SLC25A6 SLC2A3 SLC44A2 SLC6A6 SMAP2 SMC1A SMCHD1 SMIM15 SNCA SNRPD3 SNX3 SOD1 SOD2 SORL1 SOX12 SOX4 SPI1 SPTAN1 SRGN SRSF5 SRSF8 SRSF9 SSR1 SSR3 SSRP1 STARD7 STIP1 STK40 STRAP SUMO2 SUMO3 SUPT16H SURF6 SYNCRIP TAF15 TAGLN2 TCIRG1 TEPSIN TFE3 THAP11 THBD THOC6 THUMPD1 TLE3 TLR1 TLR2 TLR8 TLR9 TMEM140 TMEM154 TMEM88 TMPO TMT1A TMUB2 TNFAIP2 TNFRSF10C TNFRSF1A TNFSF14 TOMM20 TOMM22 TOP2B TP53 TP53INP1 TRA2B TRAM1 TRAPPC14 TREM1 TREML2 TRIM25 TRIR TSC22D3 TSEN34 TSPYL1 TUBA1A TXLNA TYK2 UBN1 UBXN1 UHMK1 ULK1 UQCC4 UQCRB USP5 UTP3 VAMP8 VHL VIM VNN2 VPS25 VSIR WBP11 XKR8 XPO6 YLPM1 YWHAE YWHAG ZBTB14 ZCCHC3 ZDHHC18 ZFAND5 ZFP91 ZNF121 ZNF146 ZNF264 ZNF511 ZNF703 ZNF746 ZNF830 ZSWIM8
Column: Table2.XLSX-Plan1-Gene_symbol
Caption: Click here for additional data file

Genes (32): C17orf107 CITED4 H1-2 H1-3 H1-5 H2AC11 H2AC12 H2AC15 H2AC16 H2AC17 H2AC18 H2AC19 H2AC4 H2AC7 H2AC8 H2BC11 H2BC14 H2BC15 H2BC17 H2BC21 H2BC3 H2BC5 H2BC7 H2BC8 H3C1 H3C4 IER2 JUN PMAIP1 PPP1R15A TNFRSF25 TSPYL2
Column: Table3.XLSX-Plan1-6_hrs_vs_24_hrs
Caption: Click here for additional data file

Genes (55): ATP6V1B2 C17orf107 CCL3 CHI3L1 CITED4 CLDN9 CMTM6 COA3 CXCR2 CYB5D1 H1-2 H1-3 H1-5 H2AC11 H2AC12 H2AC14 H2AC15 H2AC16 H2AC17 H2AC18 H2AC19 H2AC4 H2AC7 H2AC8 H2BC11 H2BC12 H2BC13 H2BC14 H2BC15 H2BC17 H2BC18 H2BC21 H2BC3 H2BC5 H2BC7 H2BC8 H3-7 H3C1 H3C4 H3C8 H4C11 IER2 JUN JUND NFKBIA OTUD1 PI3 PMAIP1 PPP1R15A SH2D1B SLC16A13 SOX4 TMEM107 TNFRSF25 TSPYL2
Column: Table3.XLSX-Plan1-6_hrs_vs_48_hrs
Caption: Click here for additional data file

Paper: PMC8576497
